Paper: PMC9047510
Gene lists read by software from the paper's tables and supplementary files (Rummagene). Names were converted to human gene symbols, whatever the organism studied; row order is not kept.

Column: v1.xml-Table_2-Protein
Genes (8): PDCD4 ASNS EZH2 XRCC1 HSPA1A FOXO3 COPS5 RICTOR
